Paper: PMC2742198
Source: Rummagene, which extracts columns of genes from supplementary tables. Genes are given as human symbols even where the study used another organism, and not in the table's order.

Column: v1.xml-Table_1-Gene_symbol
Genes (34): ABAT, ACTA2, ACTB, ANXA1, ANXA4, ARID5B, ASPN, CD44, COL5A2, CPNE3, CRIM1, DDX3X, EFEMP1, ELP5, ENPP2, FBN1, FN1, FSTL1, IGFBP3, LOXL1, LPL, LTBP3, MFAP5, NID1, OGN, OSBPL8, PDLIM3, RTN4, SNAP23, ST3GAL6, TAGLN, TM4SF1, TUBA1B, TUBA1C
